Paper: PMC7643155
Gene lists read by software from the paper's tables and supplementary files (Rummagene). Names were converted to human gene symbols, whatever the organism studied; row order is not kept.

Column: 41598_2020_75870_MOESM2_ESM.docx-0-Gene_name
Caption: within the intron of the PARP8 gene, on chromosome 20 (Table 3, Supplementary Table **S2**)  Supplementary Table S2
Genes (32): ARHGAP15, ATP8B1, BANP, CAAP1, CDKL4, CXCR4, DHRS12, DPP6, DYNC1I1, ELAPOR2, GNAI1, GPRIN3, ISL1, KL, LPIN2, MREG, NFU1, OTOF, PARP8, PLCH1, PPP2R5C, PRDM2, PTGFRN, QKI, RASA1, SLC10A2, SLC6A5, SMARCA2, STIM2, SYNE2, TBL1XR1, ZNF292
